Source: Rummagene, which extracts columns of genes from supplementary tables. Genes are given as human symbols even where the study used another organism, and not in the table's order.

Genes (9): ACTB LIF CCN2 COL4A2 PECAM1 GAPDH COL4A1 HOXA11 FOXO1
Column: ADVS-11-2306507-s001.pdf-1-Unnamed_0

Paper: PMC11132084
